Paper: PMC12631236
Source: Rummagene, which extracts columns of genes from supplementary tables. Genes are given as human symbols even where the study used another organism, and not in the table's order.

Column: fimmu-16-1658769.nxml-Table_1-Model_of_study
Genes (14): AKT1, FTH1, GSDME, NEK7, NLRP3, PINK1, RIPK1, RIPK3, SIRT3, SNAP29, TFF2, TFRC, YAP1, ZEB1
